Paper: PMC6293624
Source: Rummagene, which extracts columns of genes from supplementary tables. Genes are given as human symbols even where the study used another organism, and not in the table's order.

Column: 12936_2018_Article_2618.nxml--Unnamed_0
Caption: Of the 100 different non-synonymous variants found within genes coding for oxidative phosphorylation, the 1**5**  Non-synonymous variants predicted to disrupt gene products associated with oxidative phosphorylationCOICOIIATP8ATP6ND3ND4ND5Cyto-b
Genes (8): MT-CO1 MT-CO2 MT-CO3 MT-ND1 MT-ND2 MT-ND3 MT-ND5 MT-ND6

Column: 12936_2018_Article_2618.nxml--Gene
Genes (7): MT-ATP6 MT-ATP8 MT-CO1 MT-CO2 MT-ND3 MT-ND4 MT-ND5
